Gene lists read by software from the paper's tables and supplementary files (Rummagene). Names were converted to human gene symbols, whatever the organism studied; row order is not kept.

Genes (5): FABP3 SMOC1 MDH1 MAPT VSNL1
Column: ALZ-22-e71915-s004.docx-0-Protein; ALZ-22-e71915-s004.docx-1-Protein; ALZ-22-e71915-s004.docx-2-Protein; ALZ-22-e71915-s002.docx-2-Item; ALZ-22-e71915-s002.docx-3-Item; and 1 more

Genes (18): NGF SNCA ACHE MDH1 SNCB CHIT1 NRGN TAFA5 FABP3 UCHL1 SMOC1 BACE1 SOD1 VSNL1 GFAP NPTXR MAPT NEFL
Column: ALZ-22-e71915-s004.docx-3-Protein

Genes (114): NPTX1 VEGFD VCAM1 MME PGF IL9 GFAP VGF IL33 UCHL1 IL1B POSTN IL7 REST IL10 UBB GDNF YWHAZ CCL11 GDF15 CXCL10 SQSTM1 NEFL IL17A BASP1 ICAM1 NPY TNF IGF1R CCL17 IL15 PARK7 ACHE IL5 IFNG HTT IL13 ARSA IL2 TREM2 CX3CL1 SLIT2 HBA1 IGFBP7 KLK6 CCL2 PDGFRB VEGFA CST3 MSLN PDLIM5 VSNL1 IL4 CSF2 PSEN1 PGK1 NPTX2 NEFH CRH CCL13 CXCL1 BACE1 S100A12 TIMP3 SNCA CCL26 CXCL8 FABP3 TARDBP NGF AGRN TEK CALB2 SNCB SFTPD CHI3L1 YWHAG GOT1 NPTXR CCL3 SOD1 DDC NRGN RUVBL2 GDI1 MAPT ENO2 TREM1 IL18 ANXA5 SNAP25 CHIT1 IL16 CD40LG FLT1 IL6 PTN FOLR1 SAA1 PRDX6 CNTN2 TAFA5 CCL22 CD63 FGF2 MDH1 CCL4 S100B IL6R KDR FCN2 BDNF SMOC1 SFRP1
Column: ALZ-22-e71915-s003.docx-1-Protein; ALZ-22-e71915-s003.docx-2-Protein; ALZ-22-e71915-s003.docx-3-Protein; ALZ-22-e71915-s003.docx-4-Protein; ALZ-22-e71915-s003.docx-5-Protein; and 1 more

Genes (116): FGF2 BACE1 CHIT1 SQSTM1 SMOC1 VGF FLT1 PSEN1 GDF15 CCL11 CXCL1 PDGFRB S100B CCL2 IFNG SFTPD TEK FCN2 PGK1 CALB2 SAA1 GFAP UBB YWHAZ MDH1 CX3CL1 VEGFD IL15 CXCL8 NRGN SNCB TREM1 CCL3 IL10 VCAM1 MAPT IL7 CCL4 PDLIM5 ICAM1 GOT1 RUVBL2 NGF APOE UCHL1 TREM2 YWHAG DDC CSF2 FOLR1 AGRN IL4 POSTN CCL26 IL1B ARSA CCL22 CRH VEGFA SNAP25 NEFL TNF IL6R FABP3 IL6 GDNF KDR PARK7 ENO2 SOD1 IL18 IL5 PTN SNCA CD63 CXCL10 BASP1 KLK6 MSLN REST IGFBP7 CD40LG IL33 MME BDNF GDI1 IL13 VSNL1 HTT IL2 NPTX2 ACHE PGF ANXA5 HBA1 CST3 CHI3L1 TARDBP PRDX6 CRP TAFA5 NPTX1 CNTN2 IL16 SLIT2 NPY S100A12 SFRP1 CCL17 CCL13 NPTXR NEFH IGF1R TIMP3 IL9 IL17A
Column: ALZ-22-e71915-s003.docx-7-Protein; ALZ-22-e71915-s003.docx-8-Protein; ALZ-22-e71915-s003.docx-9-Protein

Paper: PMC13656197
